Paper: PMC8261504 (part 137 of 183)
Source: Rummagene, which extracts columns of genes from supplementary tables. Genes are given as human symbols even where the study used another organism, and not in the table's order.

Column: ADVS-8-2101458-s006.xlsx-S_Table_8_1_TCGA-Unnamed_181
Caption: Supporting Table 8.1  Click here for additional data file
Genes (637): AAGAB, AATF, ABCC9, ABCD3, ACAA2, ACACB, ACBD4, ADAM15, ADAM22, ADD3, ADGRE2, ADK, AGR2, AGTR1, AGTR2, AIF1, AIF1L, AIP, AKAP7, AKR1C1, AKR1C3, ALAS1, ALDH5A1, ALDOC, ALG6, AMD1, AMIGO2, ANK1, ANKRD13A, ANO7, ANXA2, AOC2, AP3B2, APOA1, APOB, APOE, AQP3, AQP8, AQP9, ARG1, ARHGAP12, ARHGAP25, ARHGAP30, ARHGAP4, ARL6IP5, ARMC5, ARRDC4, ASMTL, ASNS, ASTN2, ATOH1, ATP6AP1, AXL, B4GALT3, BAMBI, BBOF1, BCAP31, BCL3, BCOR, BICC1, BIN1, BNIP3L, BRAP, BSG, BTG2, BTK, BUB1B, C1QBP, C3orf80, C6orf132, C6orf141, C8G, C9, CACNA1S, CALM1, CALR, CALU, CAPN3, CARD14, CASP6, CBX3, CCDC136, CCDC186, CCDC57, CCNG1, CCSAP, CCT2, CD164, CD180, CD1A, CD24, CD7, CD93, CDC34, CDC42BPB, CDH3, CDKN1A, CDO1, CEACAM6, CERS6, CFL1, CHCHD3, CHRNA5, CIAO1, CIMAP1B, CKAP2, CLASP2, CLDN3, CLIC4, CLIP2, CNNM2, CNOT4, COL12A1, COQ2, CPE, CPEB4, CPNE3, CRACR2B, CRIM1, CRYBA1, CRYBG2, CSNK1E, CSNK1G1, CSRNP3, CTSV, CUL2, CXCL14, CXCL9, CYB5B, CYB5R1, CYBA, CYP26A1, CYTH1, DBF4, DCTN4, DDX20, DDX39A, DEK, DENND3, DGCR2, DGKA, DHCR24, DHRS7, DHX9, DIAPH1, DLC1, DLL3, DMC1, DNAAF11, DNAJB14, DNAJC10, DNAJC6, DPEP3, DPY19L1, DPY19L3, DRD2, DSC2, DSP, DST, DTNA, DUSP10, E2F8, EDC4, EDN2, EFHC2, EFHD2, EHMT2, EIF2S1, EIF3B, EIF4A1, ELMO1, EMP2, ENAH, ENDOG, EPB41L2, EPB41L4B, EPCAM, EPHB2, EPHX1, EPHX4, ERCC1, EVI2A, EVPL, EYA3, EZH2, EZR, F2RL1, FAM53C, FAR2, FARP1, FARSB, FAS, FCER1G, FCER2, FCMR, FGF4, FGL2, FLII, FOS, FOXJ1, FRZB, FURIN, FUT4, FYN, G3BP1, GABARAPL1, GADD45G, GASK1B, GATAD1, GBA1, GBE1, GET1, GFUS, GHRH, GIMAP6, GNA15, GPR31, GPR50, GPRC5D, GPS1, GPX7, GSE1, GSK3A, GSTT1, GSTZ1, GTF3C4, GZMH, H2AC11, H3-3B, H3C1, HAPLN1, HAUS4, HAX1, HCCS, HDAC9, HELLS, HEPH, HEXA, HJURP, HLA-DMA, HLA-E, HLA-G, HMGCL, HOXA4, HOXC6, HS3ST1, HSD17B2, HSPA1A, HSPB7, HYLS1, ICAM4, IFNA1, IFNA2, IFNA6, IFTAP, IGF2R, IL17RA, IQGAP3, IRF7, ITGA2, ITGA7, ITGBL1, ITPR1, ITPR3, ITSN1, IVD, JDP2, KAT6B, KCNJ15, KCNK12, KCNS3, KDM5B, KIF11, KIF27, KIF2A, KIT, KLHDC3, KLHL7, KLK8, KLRG1, KPNA5, KRT23, KRT34, KRTAP15-1, KRTAP4-3, KRTAP6-1, LACC1, LCP1, LCT, LDB2, LGALS3BP, LHB, LPAR5, LPCAT1, LPIN1, LRP2, LRRC39, LRRC57, LSM14A, LSP1, LYRM1, MAGED2, MAOA, MAP2K7, MAP3K5, MAPK6, MAPRE1, MAPT, MATN2, MCM10, MCM4, MDC1, MEGF6, MFAP2, MGST3, MICAL1, MKRN2, MLST8, MMP10, MOB1A, MPPED2, MRPL22, MRPL35, MRPL42, MRPL47, MRPL58, MRPS22, MS4A1, MSH6, MTERF4, MTHFD1, MUS81, MVK, MX1, MXD3, MYCBP, MYO10, MYO6, MYOC, NADSYN1, NAP1L1, NCALD, NCKAP1, NCOA3, NDEL1, NDUFAB1, NDUFB3, NDUFV1, NECAB1, NECTIN4, NEK2, NELFA, NFATC1, NINJ1, NLGN1, NOP14, NOP58, NPC1, NPTX1, NPY1R, NPY2R, NQO1, NR2E3, NREP, NRP1, NSD1, NSG1, NTS, NUDT15, NUP35, NUTF2, NVL, OGN, OPCML, OR51A7, OR6C4, OSBPL1A, OXCT1, P4HA3, P4HB, PA2G4, PABPC4, PAFAH1B1, PARN, PARP3, PAXIP1, PCGF6, PCNT, PCSK6, PDCD4, PDE4C, PDGFRA, PDIA5, PER1, PERP, PGGHG, PGR, PHLDA1, PIGP, PIH1D1, PIK3R3, PIKFYVE, PIN1, PKP2, PLAAT2, PLCB4, PLD4, PLEKHF1, PLK1, PLP2, PNP, POLA1, POLB, POLR2D, POLR3K, POM121, PPAN, PPARD, PPARG, PPL, PPME1, PPP1R1A, PPP3CB, PRAG1, PRC1, PRKAR2B, PRKCA, PRKCD, PRMT2, PRNP, PROK1, PROSER1, PRPSAP2, PRSS23, PSMB1, PSMC3IP, PSMF1, PSMG1, PSPH, PTCH1, PTGIS, PTPRO, PTRH1, PTS, PXDN, PYGM, QSOX1, RAB1A, RAB38, RAB8B, RABGAP1, RAC3, RAD23B, RAI14, RAP1GAP2, RAPGEF2, RARRES1, RARS1, RASL11B, RASSF1, RB1, RB1CC1, RBBP4, RBBP8, RBM3, RBPJ, RBPMS, RCHY1, RECQL, RFC3, RHOA, RHOBTB3, RIDA, RLN2, RMDN1, RMI2, RNF141, RNF216, ROS1, RPA3, RPE, RPL19, RPLP0, RPN1, RPS15, RPS17, RPS6KA1, RRAS, RRM2, RTKN, RTTN, RUNDC3A, RXRA, S100A13, S100A9, SAFB, SAPCD1, SCAF11, SCN1B, SCO2, SDC1, SEC62, SERHL2, SERPINB3, SERPINE2, SFRP1, SGPL1, SH2D1A, SH3BP4, SH3GL2, SKP2, SLC19A2, SLC19A3, SLC1A4, SLC22A23, SLC25A16, SLC25A29, SLC25A32, SLC25A47, SLC25A5, SLC25A51, SLC38A9, SLC39A11, SLC4A2, SLC61A1, SLC6A15, SLC9A2, SMAD3, SMC6, SMIM11, SNAP23, SNAPC1, SOAT2, SORL1, SOX13, SPA17, SPAG5, SPARCL1, SPC25, SPDL1, SRA1, SRGAP1, SRSF6, SSH3, SSTR5, ST3GAL1, ST3GAL2, STAT1, STK11IP, STOM, STUB1, SULF1, SUMO1, SUZ12, SYNGR3, TACR2, TAF4B, TAPBP, TBCC, TBX21, TBX3, TCEA1, TCIRG1, TDG, TDP2, TFEC, TFRC, TGFB2, TGM2, TGM5, TGS1, THOP1, THSD7A, TINAGL1, TK1, TLN2, TMED2, TMEM128, TMEM80, TNFAIP6, TNFRSF11B, TNNT2, TNPO2, TOB1, TOLLIP, TOP2A, TPM2, TPMT, TRAF3, TRAPPC1, TRIM2, TRIP11, TSG101, TSPAN2, TSPAN3, TSPAN32, TSPAN5, TSPAN6, TSPYL1, TTC7A, TTYH3, TUBB6, TXN, TYMP, UBA52, UBN1, UGDH, UHRF1, UNK, UPP1, USP1, USP33, USP45, USP7, VAMP8, VEGFA, VHL, VPS4B, WNT5A, XCL2, XPOT, YEATS4, YWHAG, ZBED11, ZDHHC17, ZFP36L1, ZNF184, ZNF22, ZNF395, ZNF415, ZNF436, ZNF496, ZNF574, ZNF608, ZNF85, ZSCAN22, ZSCAN32

Column: ADVS-8-2101458-s006.xlsx-S_Table_8_1_TCGA-Unnamed_182
Caption: Supporting Table 8.1  Click here for additional data file
Genes (643): ABAT, ABCA8, ABCB4, ABCC3, ABCF2, ABCG1, ABCG4, ADAMTS2, ADD3, ADH1B, ADRM1, AHI1, AHSA1, AIFM2, AKAP6, AKR1C2, AKR7A2, ALKBH8, ALOX15B, AMIGO1, ANKRD44, ANO1, APBA3, APLNR, APOC2, ARCN1, AREG, ARF1, ARHGAP11A, ARHGAP25, ARHGEF12, ARHGEF18, ARHGEF2, ARHGEF3, ARL4A, ARLN, ASAP1, ASB2, ASNSD1, ASRGL1, ASS1, ATAD2, ATAD5, ATF6, ATF6B, ATF7IP, ATM, ATP12A, ATP5F1A, ATP5MC2, ATP5ME, ATP6V0D1, ATP6V1G2, AVL9, B4GALT2, BAIAP2, BAMBI, BASP1, BCAN, BCOR, BIN1, BIRC5, BLM, BLTP3B, BLVRA, BNIP3, BUB1B, C12orf56, CALD1, CALM1, CAMK1D, CAST, CCDC71, CCDC78, CCL27, CCNB2, CCNE1, CCNG1, CCNL1, CCR2, CD300LG, CD37, CD7, CD81, CDC42EP3, CDCA7L, CDK12, CDK5R1, CDT1, CEACAM6, CEBPB, CEBPE, CEBPG, CELF2, CENPN, CEP57L1, CES2, CFTR, CGREF1, CHMP2B, CIAO2B, CIMAP3, CKAP2, CLEC2D, CLK2, CLMP, CLSTN2, CLTCL1, CNNM4, CNOT7, COA7, COL21A1, COL4A2, COL6A2, COL9A2, COX7B, CPEB1, CR2, CREBBP, CRKL, CS, CSRP1, CST3, CXCL8, CXCR2, CYB5A, CYBC1, CYC1, CYP27A1, DAPP1, DCAF16, DDT, DDX1, DDX3X, DGCR6, DHX9, DIPK1B, DIRAS2, DKK1, DLGAP4, DLGAP5, DNAJC2, DONSON, DTX4, DUSP1, DUSP16, DUSP6, DYNC1LI1, ECM1, EDN2, EDN3, EFEMP2, EIF2B4, EIF2S2, EIF3C, EIF4A2, EIF4E3, EIF4EBP1, EIF4EBP2, ELAPOR1, ELAVL2, ELF1, ELOC, EMC9, ENOX2, ENSA, EP300, EP400, ERCC3, ERG, ERVW-1, EWSR1, EXOSC9, EXTL3, F13A1, F9, FAAH, FAM13A, FAM171A1, FAM3A, FAM86B1, FANCI, FBXO44, FCER2, FCGBP, FGD2, FGF20, FGL2, FHL1, FIGNL1, FITM2, FLNA, FNBP1, FOXJ1, FOXP1, FTO, FZD5, GABARAPL1, GALNT2, GARRE1, GC, GCHFR, GEMIN5, GFRA1, GGH, GJB2, GLCCI1, GLIS2, GMDS, GMNN, GNG10, GNG8, GNL2, GOLGA5, GOT2, GPR26, GPRC5B, GPX1, GRK3, GTSE1, GUSB, H2AC18, H2AC25, H3C2, H3C4, HACD3, HAGH, HAPLN4, HAT1, HBB, HBEGF, HBG2, HDAC9, HELLS, HEMGN, HIBCH, HIC2, HIP1R, HK1, HLA-DMB, HLA-DPB1, HMGN3, HNRNPK, HOXD13, HPGDS, HS6ST3, HSD3B1, HSP90AB1, HSP90B1, HSPA4, HSPA9, HSPBP1, HSPD1, HSPH1, HTRA2, ICAM1, ICAM2, ICE1, ICMT, ICOSLG, IFNA2, IFNA7, IGF2, IGSF21, IHH, IL18BP, IL1B, IL4, ILDR1, INTS10, INTS12, INTS5, IRAK4, IRF1, ISCU, ITPKC, ITSN1, JAG1, KDM5B, KIAA1671, KIF23, KIR3DL3, KITLG, KLF9, KRAS, KRT19, KRT31, LAMA4, LAMA5, LARP1, LCK, LDHA, LETMD1, LGALS3BP, LHX1, LIF, LIMS1, LIN9, LOX, LPAR1, LRIF1, LY6E, MAGED1, MALSU1, MALT1, MAN1A1, MAOA, MAP2K5, MAP3K19, MARCKS, MATCAP2, MBD4, MBNL2, MCHR2, MCM4, MCM5, MCUB, MECOM, MED24, MED26, MED6, MEGF9, MEX3B, MFSD1, MFSD6L, MIA3, MIGA2, MLLT11, MPRIP, MRPL12, MRPS12, MT1X, MTCL1, MTERF3, MYO5B, NAA30, NAB2, NABP1, NARS1, NBR1, NCAPD3, NDST2, NDUFB7, NDUFC1, NELL2, NFE2, NIN, NLGN1, NME7, NOL3, NPY2R, NRGN, NUCKS1, NUDT11, OAF, OAS1, OBI1, OGT, OLFML2B, ONECUT1, OR4C16, OR4D10, OR51T1, OR5H1, OR8S1, OTULINL, P2RX4, P2RX5, P3H3, P4HA1, P4HTM, PAQR5, PBK, PCCB, PCNT, PDAP1, PDE3A, PDE4B, PDGFRA, PDIA2, PDLIM7, PDP1, PERP, PFDN1, PIK3R3, PINK1, PIRT, PKN2, PLCB4, PLCG1, PLEC, PLEKHH2, PLEKHO2, PLIN4, PLOD2, PLPP3, PLSCR4, PLXDC1, PNMA2, PNMA8A, POLA1, POLK, POU2AF1, PPP1CC, PPP1R1A, PPP2R2B, PPP2R5C, PPP4R1, PRDX1, PRKCA, PRKCG, PRKCQ, PRKD3, PRKDC, PRLR, PROS1, PROSER2, PROZ, PRPF40A, PRR11, PRR16, PRRX1, PSD3, PSMA3, PSMA7, PSMB2, PSMD2, PTAFR, PTGR2, PTPRG, PYCR1, RAB33A, RAB3IP, RAB6A, RAB8A, RAB8B, RABIF, RAD23B, RAD51AP1, RALGPS2, RANBP1, RAP1B, RAP1GAP, RASGEF1A, RASSF1, RBKS, RBM34, RBMS1, RBP2, RC3H2, RCAN2, RCC1, RER1, RESF1, RETREG1, RETSAT, RGS20, RGS4, RIMOC1, RMDN2, RMND5B, RNF125, RNF139, RNF149, RNF152, RNLS, RO60, ROCK1, RPL21, RPL36A, RPLP1, RPS27L, RPS6KA2, RRM1, RRS1, RSL24D1, RSPH6A, RUVBL1, SALL2, SCAF11, SCG3, SCN5A, SDHB, SDK2, SEMA6A, SEPHS1, SERINC5, SERPINA1, SERPINB12, SETDB2, SFTPA1, SGMS2, SH3BP5, SH3D19, SH3TC2, SHC3, SHISA2, SHISA5, SHMT1, SINHCAF, SIRPA, SLC10A6, SLC11A1, SLC11A2, SLC17A7, SLC1A1, SLC20A2, SLC25A12, SLC25A36, SLC26A7, SLC27A6, SLC29A1, SLC31A2, SLC35C1, SLC35D1, SLC35F5, SLC37A4, SLC38A1, SLC44A1, SLC4A1, SLC7A11, SLC9A3, SLCO4C1, SLFN12, SMAD1, SMAD4, SMAD7, SMC3, SMIM8, SNRNP70, SNRPB, SNRPE, SNX16, SNX7, SOD2, SP100, SPC25, SPEF1, SPINK2, SPRY2, SPTLC2, SRP14, SRP72, SRPX, SST, STAM2, STOML1, STRBP, SUCO, SULT2B1, SYNE2, SYNPO, SYT17, SYT9, TAAR6, TAC1, TAC3, TAPBP, TARS1, TCF12, TCFL5, TCP11L1, TELO2, TENM2, TEX2, TEX30, TFB1M, TFDP1, TGFB3, TH, THBS2, THNSL2, THRAP3, TIAM1, TIMM17A, TIPARP, TMEM163, TMEM26, TMEM37, TMEM94, TNC, TNFRSF10B, TNFRSF1B, TNFRSF6B, TNFSF4, TNNT2, TNS3, TOP2A, TOPBP1, TPM3, TPSAB1, TRAM2, TRAT1, TREM1, TRIM32, TRIO, TRMT11, TRPC6, TSC22D3, TSLP, TTBK2, TTLL1, TTLL4, TTN, TUBB6, TUFT1, TUT4, TVP23A, TXNIP, UBE2G1, UHRF1, ULK1, ULK2, UST, VAMP3, VCPKMT, VDR, VEGFA, VRK1, VWA8, WIPI2, WNT11, WNT6, WSB2, WWTR1, XAGE1B, XK, XPR1, YBX3, YRDC, YTHDF1, ZBTB16, ZBTB42, ZC2HC1A, ZC3HAV1L, ZDHHC5, ZKSCAN7, ZMYM4, ZMYM5, ZMYM6, ZNF165, ZNF432, ZSWIM6

Column: ADVS-8-2101458-s006.xlsx-S_Table_8_1_TCGA-Unnamed_183
Caption: Supporting Table 8.1  Click here for additional data file
Genes (633): AAK1, ABCA13, ABCA7, ABCC1, ABCC4, ABHD8, ACADM, ACBD5, ACOT6, ACOT7, ACTN2, ACTR1B, ACTR6, ADAMTS1, ADGRA2, ADH5, AFTPH, AGBL5, AGTR1, AHSG, AKAP12, ALDH1A2, ALDH3A2, AMOTL2, ANKRD13C, AP3B1, APAF1, APLP1, APOC4, APOE, AREG, ARF4, ARHGAP23, ARHGAP25, ARHGAP6, ARHGEF7, ARL3, ARL5A, ARMC1, ARPC5, ARRDC4, ASCC1, ATP11A, ATP5MG, ATP5PO, ATRAID, AVIL, B3GALNT1, B3GAT1, BAIAP2, BCAN, BCAP29, BCAS2, BMP4, BNC2, BOLA2, BTG4, BUB1B, C11orf68, C1QTNF12, CACNA1D, CACYBP, CALCOCO1, CALCOCO2, CALD1, CANX, CARNMT1, CASP10, CASR, CAT, CAVIN2, CCNA2, CCNL1, CCT4, CD3E, CD47, CD69, CD86, CD9, CDC25A, CDC42, CDC50B, CDK5R1, CDKL5, CDKN1A, CDKN2C, CDT1, CEACAM3, CEBPD, CEL, CELF2, CENPH, CENPQ, CEP350, CFH, CFLAR, CHD1, CHEK1, CHGB, CHKA, CHMP2A, CHPT1, CHRNA5, CHURC1, CIDEB, CLC, CLK2, CLTA, CMC2, CMC4, CNGA1, COL2A1, COL4A5, COL6A1, CPS1, CRISPLD2, CSE1L, CSF2RB, CTDNEP1, CTNNB1, CTNND1, CTSL, CXCL12, CYB561, CYB5R1, CYBA, CYP7B1, CYYR1, DAB2IP, DACH1, DCC, DCK, DCLK2, DCPS, DDB1, DDIT3, DDX11, DDX17, DDX24, DDX39A, DENND2D, DESI1, DGAT1, DHRS3, DLGAP5, DNAH2, DNAJB9, DNAJC15, DNAJC5, DNTTIP2, DPP3, DPYSL4, DSC2, DTX3, DUSP22, DYNC1I2, E2F1, EBI3, EBNA1BP2, ECHDC1, ECT2, EDNRA, EFEMP1, EFHC1, EGFL7, EIF2AK2, EIF2AK3, EIF3D, EIF3I, EIF4E, EIF4G3, EIF6, ELF5, EMP2, ENPP1, ERCC6L, EREG, ETNK2, ETV6, F2RL1, FABP1, FADS3, FAM110B, FAM114A2, FAM149B1, FAM174A, FAM9A, FANCE, FASN, FAT3, FBL, FBN1, FGF9, FGFBP2, FGFR4, FHDC1, FKBP14, FKBP5, FLT1, FMOD, FRYL, FSTL4, FTCD, GABRB1, GAS2, GEN1, GGA1, GINS1, GJA1, GMPR, GORAB, GOSR2, GPAA1, GPR12, GPR160, GRAMD4, GRB10, GREM1, GSTP1, GYPC, GZMH, H2AC16, H3-3B, H3C3, HADH, HECTD3, HEXB, HLA-DOA, HLA-DQA1, HM13, HNF1A, HNRNPD, HNRNPK, HNRNPR, HOMER1, HOPX, HOXA1, HPS1, HRAS, HRH1, HSD3B2, HSPB8, HSPE1, IDI1, IFIH1, IFITM3, IFNA1, IFNA4, IFNA8, IGLL1, IKZF1, IL16, IL1RN, IL3RA, ING3, IQSEC1, IRAG1, ITPR2, JAK3, JMJD6, JUNB, KALRN, KBTBD6, KIAA1191, KIF20A, KLF6, KLHL15, KLHL7, KLRG1, KNTC1, KRT14, LAMA3, LAPTM5, LCP2, LEFTY2, LEPR, LEPROT, LGMN, LHFPL7, LIFR, LIN7A, LMCD1, LMNA, LMNB1, LRRC36, LRRK1, LST1, LTB, LYPD3, MACC1, MAML3, MAPK13, MARCKS, MARVELD3, MATN2, MBD4, MCFD2, MCM3, MCM4, MCM5, MDM2, MED12, MED13, MEF2A, MEF2C, MET, METTL14, MFHAS1, MGLL, MID1, MKLN1, MKRN1, MMD, MMP13, MPZL1, MPZL2, MRC2, MRGPRX2, MRPL10, MRPL12, MRPL30, MRPL33, MRPL35, MT1E, MT3, MTA3, MTHFD1, MUSTN1, MYD88, MYL11, MYO5A, NADK2, NAPEPLD, NARF, NASP, NAT10, NAT2, NCBP2, NCF1, NCR2, NDUFA1, NDUFB1, NDUFS6, NFYC, NGFR, NPAS3, NPTX1, NPVF, NPY5R, NR0B2, NR1D1, NR3C2, NRROS, NT5C, NT5DC2, NT5E, NTF4, NTRK2, NUDT5, NUP54, OAZ1, OCLN, ODF2L, OGDHL, OLFM1, OR51A4, OR6S1, OR7D4, OSTF1, OTULINL, P2RX5, P2RX7, PAAF1, PACSIN2, PAMR1, PAPOLA, PAPPA, PAQR4, PARP4, PCDH11Y, PFDN4, PFDN6, PFKFB1, PGK1, PGRMC1, PHF5A, PHPT1, PICALM, PIM1, PITPNM2, PKM, PLA2G6, PLAGL2, PLD3, PLET1, PLOD1, PLPBP, PLSCR4, PMAIP1, PML, POLR3D, POMT2, PPM1D, PPP1R13B, PPP1R1B, PPP1R2, PPP2R2A, PPP3CA, PRC1, PRCP, PRDX6, PREX1, PRKDC, PROS1, PRR11, PRR16, PRR18, PRSS2, PSIP1, PSMA3, PSMB3, PTGS2, PTHLH, PTPN13, PTPRF, PWP1, QKI, RAB1B, RAB2A, RAB31, RAB5A, RAB6B, RAB8B, RABGAP1L, RACGAP1, RAD21, RALGAPB, RAMP1, RAPGEF3, RAPGEF6, RBAK, RBM14, RBMX, RBPMS2, RCC1L, RCC2, RCN2, RDH5, REEP6, RELB, RETREG1, RGS2, RGS4, RHBDF1, RHOG, RHOJ, RIT1, RNF11, RNF7, RPL14, RPL22, RPL23, RPL4, RPLP2, RPN2, RPS3A, RPS6KA3, RPS6KA6, RPS6KB1, RPS6KC1, RPSA, RRAGA, RTCA, RTN4R, RYBP, RYR1, S100A10, S100A4, S100A8, SCARB1, SDC2, SEC24C, SEH1L, SEL1L3, SELENOI, SELENOP, SEMA3C, SEPHS1, SERPINH1, SERTAD4, SESN2, SF3A3, SFTPA2, SH2B2, SH3GL2, SHISA4, SIM1, SIMC1, SIRT5, SIX6, SKIL, SLC16A3, SLC25A1, SLC25A27, SLC2A3, SLC35B2, SLC5A8, SLC9A5, SLC9B2, SLCO2A1, SLFN12L, SMAD3, SMC4, SNAI2, SNCA, SNTA1, SNTB1, SNURF, SOX13, SOX7, SPATS2L, SPC24, SPI1, SPIB, SPINK1, SPP1, SPRY2, SQOR, SQSTM1, SREBF1, SRP9, SRRM1, SRSF6, SSBP2, SSTR1, STEAP3, STIL, STK17A, STMN1, STOX2, SUMO1, SUPT16H, SURF1, SWSAP1, SYNC, SYNCRIP, SYT14, TACR1, TACR2, TAT, TBX6, TFAP2C, TGFB3, TGFBR3, THBD, THEM6, THOC3, TIAM2, TIMP2, TINAGL1, TIPE1, TM6SF2, TM9SF4, TMED10, TMEM176A, TMEM176B, TMEM223, TMEM263, TMEM68, TMPO, TNC, TNFAIP6, TNNI1, TNS3, TOB1, TPD52, TRA2B, TRNP1, TSPOAP1, TTC19, TTC27, TTLL13, TWF2, UBA3, UBA52, UBA7, UBALD1, UBL3, UBLCP1, UNC93B1, UNG, UNK, UPF2, UQCC4, UQCRB, USP25, UTP15, VARS1, VPS13D, VPS26A, VPS37A, VRK1, VWA5A, WAC, WARS1, WBP2, WDR54, WDR70, WDR81, WIF1, YAE1, YAP1, YBX3, YPEL5, YTHDF2, YWHAQ, ZBTB11, ZC3H11A, ZC3H3, ZFPL1, ZNF140, ZNF248, ZNF260, ZNF267, ZNF334, ZNF493, ZNF564, ZNF595, ZNF614, ZNF830, ZNHIT3, ZNRF1, ZWILCH

Column: ADVS-8-2101458-s006.xlsx-S_Table_8_1_TCGA-Unnamed_184
Caption: Supporting Table 8.1  Click here for additional data file
Genes (643): AADAC, ABCA6, ABCC9, ABHD12, ABHD15, ACACA, ACHE, ACKR3, ACSL4, ACSL5, ACTN2, ADAMTS3, ADD3, AEN, AGAP2, AGFG2, AGL, AGXT2, AKAP1, AKAP19, ALAS1, ALDH1A1, ALMS1, ALX3, AMH, ANK3, ANTXR1, ANXA2, ANXA7, ANXA9, APOE, APOL3, ARF3, ARHGAP18, ARID5B, ARNT, ARPC1A, ASB13, ASCL4, ATF7IP2, ATP11B, ATP2B3, ATP5MC1, ATP6V0A4, ATP6V0E2, ATP8A1, ATP8B1, ATP9A, B3GNT5, B4GALT1, B4GALT3, BAIAP2, BBOX1, BCAT2, BCL10, BCL6, BDH1, BHLHE22, BICD2, BMAL1, BORCS8-MEF2B, BRCA1, BST2, BTBD7, BUB1, BUB1B, BUB3, C1QC, C1orf174, C1orf54, C3AR1, C5, CACNA1H, CALM2, CALML6, CAMK2B, CAMK2G, CAMK4, CAMSAP2, CAP1, CAPN6, CAPZB, CAV1, CBX6, CCDC121, CCDC28B, CCDC9B, CCL2, CCNA1, CCNB2, CCNB3, CCND2, CCNE1, CCNL1, CCNY, CD109, CD24, CD52, CD5L, CD9, CDK13, CDK6, CDK8, CENPW, CEP120, CEP170, CEP192, CEP41, CEP55, CEP57, CFLAR, CHML, CHRNB1, CHST14, CHST3, CITED1, CKAP5, CLMB, CNN2, COL16A1, COX11, COX7A2L, COXFA4, CPEB1, CPEB4, CPM, CRAT, CRIP1, CSE1L, CTSC, CXCL8, CXCR2, CXCR4, CYP2J2, CYTIP, DAZAP2, DBF4, DCLRE1C, DCPS, DEGS1, DGCR8, DHX16, DIAPH1, DIPK1A, DLD, DLG5, DLX4, DMD, DMPK, DNAH2, DNAJB9, DNAJC18, DNAJC19, DNAJC5, DNPH1, DPM1, DSG2, DTWD1, EAPP, ECHDC1, EDEM1, EDNRB, EFNA3, EIF3F, EIF4EBP1, EIF4G1, EMC9, EMILIN1, EMP1, ENHO, ENPP3, EPB41L4B, EPPK1, ERBB2, ERFE, ESRRG, ETV1, EXD2, F2RL1, FADS1, FAM110C, FAM171B, FANCI, FAS, FASTKD4, FBLIM1, FBXL12, FBXO11, FDPS, FECH, FEM1C, FERMT1, FGD4, FGF7, FGFR1, FGFR3, FGL2, FIBIN, FLNC, FOXF1, FOXJ3, FOXM1, FRY, FUS, GALNT10, GCGR, GCH1, GCLM, GET3, GFPT2, GIT1, GLDC, GLG1, GLIPR1L2, GLS, GNA14, GNAI1, GNL3, GPBP1L1, GPD1L, GPR18, GPR50, GPRC5B, GRIPAP1, GRPEL1, GRSF1, GSDME, GSN, GSR, GSTA1, GSTP1, GTSF1, H2AC6, H3C6, HABP4, HAS2, HAUS1, HCK, HCLS1, HDLBP, HEG1, HELLS, HEMK1, HES3, HIKESHI, HK1, HLA-DOB, HMMR, HNRNPUL1, HRH2, HS3ST1, HS3ST4, HSBP1, HSD11B1, HSPB1, HSPB2, HSPB6, HSPB8, HTR1D, HUS1, IDH3A, IDNK, IER3, IFI27, IFITM2, IFITM3, IFNA5, IFNB1, IFRD2, IGF1R, IGF2BP3, IGFBP6, IGSF8, IL15, IL3RA, IL4R, IL7R, IMPA2, IMPACT, IQCH, ITGA3, ITGB5, ITGB7, ITIH2, ITPR2, JARID2, KANK1, KCND3, KCNJ10, KCNJ3, KCNJ4, KCTD1, KCTD9, KIF18A, KIF2C, KIF3A, KISS1R, KL, KLC1, KLHDC8B, KLHL24, L3HYPDH, LAPTM5, LDLRAD4, LGALS8, LILRA2, LIMA1, LMAN1L, LMAN2, LOC391322, LRP8, LRRC20, LRRN3, LTC4S, LY6E, LYVE1, MAGED1, MAP2K7, MAPKAPK5, MARK2, MAT2A, MCCC2, MCMBP, MEN1, MGAT5, MISP, MITF, MKNK2, MMUT, MRPL15, MRPL51, MRPS12, MSH2, MSH6, MT1A, MT1F, MT1G, MT3, MTCL2, MTF2, MTNR1A, MUC1, MUC21, MYO1E, MYO5B, MYO9B, MYOT, NAB1, NACC2, NAGK, NCAPD2, NCOA3, NDE1, NDUFA10, NDUFA12, NDUFB8, NEIL1, NELFA, NENF, NF1, NFATC2, NFE2L1, NHSL3, NID2, NIPBL, NKX2-2, NKX3-1, NME1, NOD2, NOP10, NOS1, NOSTRIN, NPAS3, NPFFR2, NPM1, NPM3, NQO1, NR1D2, NRGN, NSG1, NTS, NUAK2, NUCKS1, NUDT1, NUDT11, NUF2, NUP133, NUP93, NUP98, NUPR1, OAZ1, OGFR, OPHN1, OPRPN, OR51A2, OR6F1, OSBPL1A, OTUD3, OTUD5, P2RX1, PACSIN2, PAFAH1B1, PAFAH1B2, PAPOLA, PAPPA, PAPSS2, PARM1, PATZ1, PBX1, PCCA, PDE4DIP, PDE6D, PF4, PFKP, PFN1, PGF, PHIP, PIK3AP1, PIKFYVE, PKIA, PKIB, PKM, PLCG1, PLEKHG1, PLIN3, PLK5, PLOD3, PLP2, PLS1, PML, PNN, PODXL, POLE, POLR1B, POLR3F, PON2, POP7, PPP1R3C, PREX1, PRIMA1, PRKAB1, PRKDC, PRKX, PRNP, PRODH, PROS1, PRRX2, PRSS2, PRX, PSD4, PSMB4, PSMC3, PSMD11, PSMF1, PSMG4, PTGES, PTGFR, PTN, PTPRD, PTPRE, PTPRK, PTPRM, PTPRS, PUM1, PWP1, PYGB, RAB11FIP1, RAB8B, RAD51AP1, RAD54L, RAPH1, RASGRF2, RASSF7, RBM12, RCSD1, RFC1, RGS6, RHD, RHEB, RHOC, RHOF, RIGI, RIN2, RND3, RNF146, RNF44, RPL23, RPL23A, RPLP1, RPS15A, RPS2, RPS6KA2, RRAS, RSPO1, RTN4, S100A13, S1PR1, SAMHD1, SBDS, SDC4, SDCBP, SDHB, SELE, SEMA3B, SERF1A, SERP1, SERPINA6, SERPINB5, SERPINF1, SERPINH1, SESN2, SF3A3, SFPQ, SFTPB, SGPP2, SH3PXD2A, SHC1, SHCBP1, SHISA2, SHMT1, SLC11A1, SLC2A13, SLC30A5, SLC31A1, SLC39A9, SLC6A18, SLC7A7, SLC9A6, SLCO4A1, SMARCA4, SMC1A, SMIM20, SND1, SOCS4, SOX1, SP100, SPARCL1, SPART, SPC25, SPI1, SPINK1, SPINK2, SPOCK1, SPRED1, SPRYD4, SRM, SRP14, SSTR2, STARD10, STIP1, STOM, STX11, SUCLA2, SYK, TAC3, TACR3, TANC2, TANK, TARS1, TAX1BP3, TBC1D5, TBP, TCEAL4, TCF4, TENT5A, TEX13B, TFRC, TGFBI, TGFBR3, TGIF2, THBS1, TIMP2, TLK1, TLN1, TLNRD1, TMC7, TMED2, TMEM116, TMEM131, TMEM141, TMEM200B, TMEM212, TMEM220, TMEM65, TMEM81, TMLHE, TMTC1, TNFAIP2, TNFAIP3, TNN, TNNI1, TNS3, TPD52L1, TPM2, TPST1, TRAM2, TRDN, TRIM2, TRIM32, TRIO, TRIP6, TRNP1, TSPY2, TTC27, TTC9, TTLL10, TTPA, TWIST1, UBASH3B, UBE2H, UBE2L3, UBE2V2, UBE2Z, ULK4, UQCC3, UROD, USP34, UST, UTP14A, VAMP8, VGF, VLDLR, VPS41, VPS54, WASHC3, WASHC4, WDR46, WDR77, WNT10B, WSCD1, WWTR1, XPC, XPO5, YJU2, ZBTB6, ZC2HC1A, ZIK1, ZNF286A, ZNF460, ZNF576, ZNF724, ZNF75D, ZSWIM8

Column: ADVS-8-2101458-s006.xlsx-S_Table_8_1_TCGA-Unnamed_185
Caption: Supporting Table 8.1  Click here for additional data file
Genes (630): ABAT, ABCB7, ACAD8, ACOT8, ACSL1, ACSL3, ACSM3, ACTN3, ADAMTS3, ADGRA3, ADGRG3, ADGRL2, ADGRL4, ADM, AFF3, AGPAT2, AHR, AIFM3, ALCAM, ALDH6A1, ALPK2, AMPD3, ANGPT1, ANGPT2, ANLN, ANPEP, AOAH, AP1G2, AP3S1, APBA3, ARHGAP1, ARHGEF12, ARID4A, ARL6IP1, ARRB1, ASPM, ATG12, ATG4D, ATG5, ATL1, ATP6V0C, AURKB, AXL, BACH1, BAIAP2, BAIAP3, BAX, BAZ1A, BAZ2A, BCL11A, BCOR, BHLHE41, BICC1, BIK, BIRC3, BMAL2, BMPR1A, BORA, BPTF, C16orf90, C1orf116, C3, C9orf40, CA11, CAB39, CACNA1G, CAD, CALCR, CALM3, CALR, CAPN11, CAPZA2, CARD19, CCDC81, CCL3, CCL5, CCNB1, CCNC, CD46, CD63, CD70, CDC123, CDC50A, CDC50B, CDCA2, CDCA3, CDHR4, CDKN2B, CDYL, CEBPA, CEBPE, CEBPG, CENPT, CEP170, CEP170B, CEP83, CETN2, CFD, CHAF1B, CHCHD1, CHGB, CHI3L2, CHMP7, CHN1, CHRDL1, CKS1B, CKS2, CLDN4, CLEC7A, CLIP3, CLK1, CLNS1A, CLP1, CLPX, CLU, CNGB1, CNNM3, CNTNAP2, COL18A1, COL1A1, COL27A1, COL2A1, COL4A1, COPB1, COQ8A, CPEB4, CREBZF, CRHBP, CRTAC1, CSF2, CSNK1E, CSPG4, CSTA, CTNNA3, CTSD, CUL7, CXCL3, CXCR1, CYFIP1, CYP11B1, CYP1A1, CYP51A1, DAD1, DCDC2, DCLK1, DCP2, DCXR, DDX21, DDX28, DEGS1, DEGS2, DENND4C, DHCR7, DKK1, DKK3, DLC1, DMD, DNAJB1, DNAJC10, DNAJC16, DNAJC6, DND1, DNER, DOCK7, DPM2, DPP10, DSEL, DSG2, DUSP6, ECT2, EDEM1, EDN2, EFCAB14, EFNB2, EGF, EHD4, EHHADH, EIF3C, EIF3G, EIF4G2, EMP1, ENAH, ENDOV, ENTPD1, ENTPD6, EPCIP, EPS15L1, ERAL1, ERBB2, ERCC3, ERCC5, ETV4, F10, F11R, FAM107B, FAM13A, FAM209A, FBLN5, FCGR2C, FCGR3A, FEM1B, FER, FGF18, FIGN, FIRRM, FKBP11, FLNA, FLOT1, FLVCR1, FOSL2, FOXB1, FOXD2, FUNDC2, FZD9, GALC, GALK1, GALK2, GALNT3, GATA2, GATA3, GBA1, GCA, GET1, GHR, GIPC1, GIT2, GLCCI1, GLRB, GLT8D1, GLT8D2, GLTP, GLYR1, GMNN, GNA13, GNE, GNPDA1, GPALPP1, GPATCH8, GPM6B, GPR21, GPR65, GRB14, GRK6, GSN, GULP1, GUSB, H3C11, HAS2, HBB, HERPUD1, HEXIM1, HEY1, HLA-DPA1, HMBS, HMGCR, HMX3, HOMER2, HOXC9, HSD17B1, HSPA9, HSPD1, HSPE1, HTR1A, ICA1L, IFI27, IFIH1, IFITM1, IFNA6, IFNE, IFNGR1, IFT25, IGFBP2, IL13RA2, IL27RA, IL2RG, IL6, IL7, IQCB1, IRAK1, IRF1, IRF6, IRS2, ISLR, ISOC2, ITGB3, ITPR3, IVL, JARID2, JPH3, JUP, KALRN, KANK2, KAT2A, KCNA4, KCNA6, KDM2A, KHDRBS1, KIAA0513, KIF14, KIF1B, KIF5B, KIFC1, KITLG, KLF5, KRTAP21-1, KXD1, LAMB2, LBR, LGALS2, LIN7A, LIPA, LIPE, LMAN1, LMNA, LMNB2, LPAR1, LPP, LRP5, LRRC41, LRRC8A, LSG1, LUC7L3, MAB21L1, MAFB, MAFF, MAFK, MAGOH, MALSU1, MANBAL, MAP1B, MAP3K5, MAPK12, MAPK8IP1, MASP1, MBOAT1, MCM4, MCOLN3, ME3, MEF2C, MEIG1, MFAP3, MGP, MLLT1, MMACHC, MMP1, MMP23B, MMUT, MOCS2, MRPL36, MRPL47, MRPS27, MRPS31, MRPS35, MS4A1, MTA3, MUC1, MXD3, MXRA7, MYLIP, MYNN, MYO6, MYPOP, N4BP2L1, NADSYN1, NBR1, NCAPD3, NDRG1, NDUFA8, NDUFB3, NDUFS5, NEDD4L, NEFL, NEUROD1, NFATC1, NFATC2, NFATC3, NFIL3, NINJ1, NKX2-1, NKX2-5, NNMT, NOC3L, NOL11, NOL4L, NOMO1, NONO, NOP56, NPAS2, NR0B1, NSD1, NSUN2, NT5E, NTSR1, NUP42, NUP43, NUP54, NUPR1, OGN, OPRD1, OR14K1, OR56B4, OR8A1, ORAI1, OSBP, OSBPL8, OSER1, P4HA1, PAFAH2, PAPOLA, PAPPA2, PARP4, PASK, PCDHGC3, PCK1, PDCD6, PDE4A, PDGFA, PDZRN3, PELI3, PEX7, PF4, PFKP, PFN1, PGAP6, PHF20L1, PHYH, PIK3R5, PIM1, PLA2G4C, PLBD1, PLCB1, PLCB4, PLEKHG2, PLP2, POLE2, POLR1D, POLR3GL, POMP, PPIF, PPM1F, PRELID3B, PRICKLE3, PRICKLE4, PRIM1, PRKAR2A, PRKD2, PRMT1, PRMT5, PROM1, PRPF19, PRPS1, PRSS8, PSD3, PSG9, PSMB5, PSMD6, PTCD2, PTGES, PTP4A3, PTPN1, PTTG1IP, PUS7L, PYROXD2, PZP, QDPR, RAB11FIP1, RAB36, RAB3C, RAB5B, RAC2, RACGAP1, RAP1GAP2, RBFOX1, RBM28, RBP1, RELL1, REST, RFC4, RGPD5, RGS2, RHBDF1, RHPN2, RIBC1, RLIG1, RNASEH2A, RNF103, RNF138, RNF152, ROCK1, RP2, RPL24, RPL31, RPS27A, RPS3, RPS6KA2, RPS6KL1, RSAD2, RTN1, RUVBL1, RWDD4, S100A10, S100A11, SAR1A, SCARB1, SCHIP1, SCIN, SCN1B, SF1, SFTPC, SGCB, SH3BP5, SH3GLB2, SHANK2, SHOX2, SIRT5, SKA3, SLAMF1, SLC12A1, SLC12A2, SLC12A7, SLC16A2, SLC16A6, SLC20A1, SLC25A13, SLC29A2, SLC2A3, SLC30A3, SLC31A1, SLC35F6, SLC38A1, SLC39A6, SLC39A8, SLC41A1, SLC48A1, SLC5A5, SLC7A1, SLC7A5, SMC1A, SMC2, SMOX, SMPDL3B, SNAI2, SNX24, SPAG7, SPATA24, SPON1, SPP2, SRP19, SRPX, SRSF8, SRSF9, SSPN, SSR3, SSTR3, ST8SIA1, SYNGR4, SYNPO2, SYTL1, TACR1, TAP1, TAT, TBC1D2, TBX21, TDRKH, TEDC1, TFB2M, TGFBR1, THPO, TIAM1, TIMCC, TIMM17A, TIMM23B, TLR4, TLX1, TMEM26, TMT1B, TNFRSF10B, TNFRSF19, TNFSF10, TNR, TNRC6A, TOLLIP, TRA2A, TRAP1, TRIM9, TRIML2, TRIT1, TRMT1, TSPAN17, TSPYL1, TTF1, TUBA1A, TUBB2B, TYMP, UACA, UBA2, UBA5, UBA52, UBE2D2, UBE3A, UNG, UQCRQ, USP2, USPL1, VAMP4, VEGFC, VIRMA, VPREB3, WASHC3, WRAP53, WWTR1, XPO1, YBX3, YRDC, ZBTB32, ZBTB7B, ZDHHC7, ZFP36L2, ZMIZ2, ZNF263, ZNF287, ZNF467, ZNF584, ZNF600, ZNF662, ZNF7, ZNF792, ZNHIT2, ZW10, ZYG11B

Column: ADVS-8-2101458-s006.xlsx-S_Table_8_1_TCGA-Unnamed_186
Caption: Supporting Table 8.1  Click here for additional data file
Genes (624): ABCB9, ABCD1, ABCE1, ABCG1, ABHD14A, ACADVL, ACER1, ACP3, ACSL1, ACTA2, ADAM12, ADAM20, ADAMTS14, ADCY4, ADCY6, ADD3, ADGRG6, ADSL, ADSS2, AGAP3, AGFG1, AGPAT1, AKAP1, AKAP13, AKTIP, AMIGO2, ANGEL2, ANGPT1, ANKZF1, ANXA5, AP3B1, AP4B1, APEX1, APOBEC3B, APOD, APOE, AQP4, ARAP3, ARHGDIA, ARID4B, ARL10, ARMCX3, ARPC1B, ARPC5L, ASB9, ASCL2, ASPSCR1, ATG7, ATP13A3, ATP1A1, ATP1B4, ATP6V1B1, AURKA, AZI2, B2M, BAX, BAZ2B, BBS4, BCL2, BCL6, BEX3, BGN, BHLHE40, BNC1, BRD3, C1R, C1orf74, C3AR1, CA12, CACNA1I, CACNA2D1, CACUL1, CAPZA1, CAV1, CAVIN1, CCL18, CCN2, CCNA2, CCNB1IP1, CCNG1, CCNJL, CCT6A, CCZ1B, CD40, CD74, CD99, CDC6, CDC7, CDH8, CDK1, CDKN2A, CDKN2D, CDS2, CELF1, CENPN, CEP68, CFH, CHAC1, CHD8, CHD9, CHEK1, CHRNB1, CIDEA, CKAP2, CLCF1, CLDN1, COL24A1, COL4A1, COL5A2, COPS7A, COPZ2, COX6B2, CPM, CREBBP, CRHBP, CTSO, CWH43, CXCL2, CXCR4, CYB5A, CYP1B1, CYP2A6, CYP2B6, CYP8B1, CYTIP, DCLRE1B, DDX1, DDX18, DEPTOR, DHX36, DKC1, DMD, DNAJC9, DOK7, DPAGT1, DPYSL4, DRD5, DSE, DSG2, DYNC1LI2, DYNC2I1, E2F8, EBI3, ECE1, ECI2, ECT2, EDRF1, EEF1A2, EGFLAM, EIF1AX, EIF3H, EIF4A1, EIF4E, EIF4EBP2, ELK1, ELMO1, ELOVL5, EML4, ENDOD1, EPB42, EPHA1, EPHA4, EPS8L1, ERCC5, ERG28, ERGIC1, ERI1, ERO1A, ERP44, EXD3, EYA2, FAH, FAM110C, FBN1, FCGR2A, FCGR3B, FGF12, FGG, FIGNL1, FLAD1, FOXA3, FOXI1, FOXM1, FRMD6, FXR1, FZD7, GAB2, GALNT2, GATM, GBA1, GBP1, GCK, GCOM1, GDF3, GDI2, GIGYF2, GJB3, GNA12, GOT2, GPR173, GPR39, GPR75, GPRIN3, GPX4, GRB2, GRHL1, GRIP2, GRN, GSDME, GTF2E2, GTF2F2, GTSE1, GXYLT2, GYPC, H2AC8, H3C8, H4C5, HAUS2, HAUS6, HECW1, HES1, HIF1A, HIGD1A, HIGD1B, HILPDA, HK2, HLA-A, HLA-C, HLA-DPB1, HLA-DQA2, HMGCS1, HNRNPD, HOXD1, HPS1, HROB, HSD11B2, HSD17B3, HSPA13, HSPA2, HSPA4, HSPH1, HTR1B, ICAM4, IFITM1, IFNA7, IFNG, IFT88, IGDCC4, IGF2R, IGFBP4, IGFBP6, IKBKE, IL17RA, IL2, IL9, IMPDH2, INAVA, INPP5J, IQGAP1, IRF6, ITGB1, ITM2A, ITM2C, ITSN1, JARID2, KANK3, KCNS3, KCTD15, KDM4A, KHK, KIF20A, KIRREL3, KLF1, KLF3, KLF5, KYAT1, KYAT3, KYNU, LACTB, LAMTOR3, LAPTM5, LARGE2, LDHAL6A, LGALS3BP, LGALS8, LHPP, LIG1, LIMCH1, LIMK1, LRP11, LRRC32, LSS, LTBP3, LUM, LYPD6, LYRM2, M6PR, MACROD1, MAP1LC3A, MAP3K5, MAPK8IP3, MAPRE2, MAST3, MAST4, MATK, MCTS1, MDFIC, MDM4, MECOM, MEF2D, MEST, MFAP3L, MFAP4, MFGE8, MFN2, MGLL, MGST3, MKNK2, MKRN1, MLLT11, MLLT6, MLPH, MMP14, MMP7, MORF4L2, MRPL46, MSH6, MSL3, MTM1, MTUS1, MUC1, MX1, MYC, MYCN, MYDGF, MYEF2, MYL3, MYO15B, MYO1A, NADK, NCDN, NCK1, NCK2, NDEL1, NDUFAB1, NDUFB9, NDUFC1, NDUFS3, NDUFS4, NEBL, NECAB3, NEFL, NEIL3, NENF, NEO1, NETO2, NFIX, NHERF1, NIN, NMD3, NR1I3, NR3C1, NR4A3, NRP1, NSD3, NTN4, NUCB2, NUF2, NUP153, OLA1, OPRD1, OR2W3, OR4K15, OR51L1, P2RX3, P4HA2, PABPC1, PACSIN2, PAFAH1B3, PAH, PAICS, PALLD, PAM, PAPSS1, PAPSS2, PAX9, PCCA, PCDHA10, PCK2, PCNA, PCOLCE2, PCSK5, PDE1C, PDE3A, PDGFC, PDPK1, PELI2, PFAS, PGAM1, PHKA2, PHKG1, PIGB, PIK3R1, PIK3R3, PIM1, PKP3, PLIN2, PLOD2, PLPP1, PLPP3, PLXNA2, PLXNB1, PM20D1, PNKD, PNMT, POGZ, POLG, POLRMT, PRKCH, PROZ, PRSS23, PSMA2, PSMB6, PTPN11, PTX3, PWP1, PXN, PYCR3, PYHIN1, QDPR, QPRT, QRSL1, RAB11FIP4, RAB19, RAB32, RAB6A, RABEP1, RAC2, RAC3, RACGAP1, RAD23B, RAP2A, RASGRP1, RASSF4, RBM38, RBP1, RELA, RGL1, RGS10, RGS20, RGS8, RHAG, RHOF, RLIG1, RNASEH2C, RPL12, RPL13A, RPL23, RPL26, RPL36A, RPS3A, RPS6KA5, RRAS, RRP9, RSU1, RUNX1, RYR2, S100A10, S100B, S1PR3, S1PR4, SACK1D, SAMD9, SAR1A, SAT1, SCIN, SCN11A, SCN2A, SDHA, SEC24B, SECTM1, SERPINE1, SERTAD3, SERTM1, SETD7, SFTPD, SGK2, SH2B3, SHISA2, SHMT1, SHMT2, SIGIRR, SIGLEC6, SLAMF9, SLC12A2, SLC16A2, SLC1A3, SLC23A1, SLC25A1, SLC30A3, SLC35B1, SLC38A9, SLC39A5, SLC39A6, SLC9A6, SLCO4C1, SLIT2, SMG7, SMPD2, SNX10, SNX19, SORT1, SOS2, SOX4, SPAG4, SPAG8, SPARC, SPDL1, SPON2, SPSB1, SPTLC2, SREBF1, SRMS, SRP54, SRPX, SRSF1, SSH3, SST, SSTR2, SSTR4, ST6GALNAC2, ST8SIA4, STAG1, STK4, STK40, STRIP2, SUCLA2, SUMO1, TAC1, TACR3, TAF1D, TANC2, TBC1D2, TBC1D9, TBCEL, TCOF1, TDRKH, TEAD4, TEF, TEK, TELO2, TGFA, TIMM8B, TIMP1, TJP3, TMEM109, TMEM127, TMEM154, TMEM18, TMEM184C, TMEM237, TMEM63A, TMEM71, TNFAIP8, TNFRSF11B, TNPO1, TNXB, TOMM40, TOP2B, TOPBP1, TPBG, TRAF5, TRAPPC12, TRIM11, TRIM21, TSPAN1, TSPAN11, TTC1, TUBGCP3, TXNDC11, TXNRD1, TYROBP, UBE2D3, UBE2Q2, UBE2T, UGP2, USP18, USP34, USP54, UTP4, VASP, VCAM1, WDR12, WDR81, WDR86, WNK1, WNT10B, WRN, WSB1, WT1, WWC1, WWC3, XAF1, XBP1, XPR1, XRCC4, YPEL4, YWHAZ, ZBP1, ZBTB35, ZFAND6, ZFR2, ZIC2, ZKSCAN1, ZNF142, ZNF185, ZNF248, ZNF281, ZNF304, ZNF350, ZNF354A, ZNF593, ZNF780B, ZWILCH
